Gene lists read by software from the paper's tables and supplementary files (Rummagene). Names were converted to human gene symbols, whatever the organism studied; row order is not kept.

Genes (9): CA9, MAP2K4, VHL, CA12, FBXW7, CDKN2A, SMAD4, TP53, KRAS
Column: 41598_2025_Article_93388.nxml-Table_2-Cell_line

Paper: PMC12078461
